Paper: PMC6785927
Source: Rummagene, which extracts columns of genes from supplementary tables. Genes are given as human symbols even where the study used another organism, and not in the table's order.

Column: 12964_2019_439_MOESM6_ESM.xlsx-Survival_Analysis_Complete-Gene
Caption: three categories whose up-regulation positively, negatively or non-significantly correlates with patient prognosis (Additional file **6**)  Additional file 6: Table S5. Complete results of survival analysis for all metabolic genes included in the model. (XLSX 59 kb)
Genes (1473): NSF, GALC, PAFAH1B3, NME7, BCAT2, PIGW, BCKDHB, TST, PLPP3, ALG6, NDUFS2, IP6K3, NDUFA2, ALDH7A1, COX4I1, GALNT8, GLRX, P4HA1, TPH2, MT-ND4L, HSD17B8, AGMAT, A4GALT, NDUFA8, SLC22A5, SLC16A2, CYP1A1, ADHFE1, HS3ST6, NME1, SLC1A5, IVD, SLC7A11, PIK3CD, CDO1, PRDX2, SRD5A2, SLC20A1, FPGS, TYMP, MANBA, ACY1, HAS2, SLC17A2, HPD, MGAT5, COMT, DUOX1, UXS1, SULT1A3, ATP6V0C, MOGAT1, ALDH1L1, CHSY1, CHST1, HS6ST3, GPX6, DGKA, SCD, PNLIP, HSD17B10, SLC25A13, SRD5A1, SARDH, ASNS, PGK1, PIGO, NDUFB3, UGP2, SLC2A10, SLC1A4, CYP3A43, ALOX12, BPNT1, PGM2, ATP5F1E, OGDH, COASY, FADS1, SLC1A7, PDE6A, ENO1, HSD17B7, HSD17B3, PGM1, PLD1, ADH1A, MGST2, INPP5E, ACSL5, ENPP1, SLC35D2, PDE7A, NAGS, CHST7, ATP5MC1, SDHD, AOC3, ATP6V1B2, CYP7A1, CYP2C9, MAN1C1, TGDS, SLC7A2, SLC25A14, MAN1A2, LCAT, ALAD, ARG2, CHDH, DNMT1, SLC35A1, INPP5B, FUT1, FADS2, SLC19A2, DMGDH, ADH6, ABCC5, SLC5A5, HEXB, GALK2, ATP5MF, DTYMK, SLCO3A1, DPYSL3, AOX1, CHST13, HIBCH, SLC26A2, IDH1, SLC28A1, ALG2, FBP2, SLC19A3, TYMS, SLC26A8, NT5C, CMPK1, SLC23A2, CHPF, GANC, ALPG, NUDT2, PDHX, ASAH1, SEC11A, SAT1, PIGA, SLC13A1, PYCR1, FOLR3, NAGK, EXT2, PAPSS1, PIK3R5, GK2, PDE2A, MPO, FPGT, AADAT, ADCY1, ALG8, UAP1, CYP1A2, GLUD2, COX5A, ATP5F1B, HS3ST2, MAN1B1, ABO, ATP6V1G2, PDE8B, CYP4F2, NDUFB2, CRLS1, G6PC2, ALOX12B, PIGH, DBT, INPP5D, HADHA, HAS1, CYP3A5, AGPAT4, MDH1B, CYP46A1, GCAT, ETFDH, NDUFB9, UEVLD, ACOX2, HK1, UCP1, ELOVL4, SLC4A5, PIGN, MGAT1, NDUFS4, SLC7A8, SI, ST6GAL1, COX4I2, SLC20A2, TRDMT1, LDHC, NT5C3A, DPM2, CYP24A1, ESD, ACP1, PTGR3, PDE6D, HSD3B1, COX6A2, PDE5A, SDR16C5, HAAO, PLCXD2, ADH7, ADCY6, PIK3R3, CYP8B1, ADH1B, ATP6V1G3, PIGL, ATP6V1C2, DGAT1, GALNT1, GALNT14, CRAT, PKLR, SLC35C1, AK1, COQ2, MAOA, SLC8A3, B4GAT1, SLC2A2, CA14, AASS, CYP17A1, ETFB, CKM, ALAS2, PDE10A, CS, SEPHS1, B3GNT5, PANK4, PIP5K1B, CKB, TXNRD3, GGH, ATP1A2, SLC14A2, UROS, HCST, SEC11C, PKM, SUCLG1, PDE6B, TM7SF2, AGXT2, SLC19A1, RPE, DDOST, ATP6V1G1, MAOB, MTHFS, CTH, MAN2C1, A4GNT, PLA2G2E, CA1, GOT1, GAA, AQP9, NANS, GCH1, LRAT, PLOD2, PSAT1, UCP2, SLC25A12, CYP11A1, MCCC1, CHIA, SLC2A11, RPIA, TYR, SPCS2, GFPT2, GPAM, B3GALNT1, AMY2A, DPYD, ST6GALNAC6, PAH, RFK, PAFAH1B1, SOD1, BAAT, TCIRG1, MAN1A1, ADSS1, DDC, RDH13, NUDT5, SLC25A4, SLC26A1, ALDH1B1, AGPAT1, CHPF2, NNMT, NDUFB1, UQCR10, GUCY2D, CMAS, PPOX, ALOX15B, SULT2A1, ETFA, ALOX5, CYP27A1, ACSS1, IDH2, TPH1, GPX2, ACO1, PTGDS, MAN2A1, DPM1, CA3, LALBA, SLC25A19, AGPS, LIPG, PDHA2, CDIPT, B3GALT5, KMO, PDE3B, PIP4K2A, HSD11B1, ALDH3A1, SLC26A7, ABCB11, IDUA, PNPLA4, GYG2, NDUFA3, PYCR3, GGT5, ATP1A1, PDE4C, GALNT10, NDUFC1, COQ7, ACAD9, GCNT1, DLAT, SLC1A2, PIGM, PLA2G10, SLC2A14, AGA, SLC2A12, NAGLU, SLC27A4, PRDX1, AHCYL1, ST3GAL4, SLC5A9, NDUFA7, ATP6V1E2, FCSK, DGKG, ABAT, CPT2, LTA4H, B4GALT1, GLO1, SLC6A13, B4GALT3, DCXR, SCLY, SLC25A6, SULT1A1, NADK, SLC12A4, MTAP, FAH, ENTPD5, CROT, CES2, ALDH4A1, DGKI, MPI, GSS, SLC24A2, UCK1, SLC6A11, UGT2B7, FH, GCDH, MTHFR, PDE4D, MGAM, CYP2F1, ATP2B3, GATM, HS3ST3A1, NDUFB4, PSPH, SLC4A9, GLDC, ATP6V1D, CTSA, CHPT1, ASL, PDE6H, ALDOA, HMGCLL1, PIK3CG, SUCLG2, FUT3, PDE8A, COX7C, CTPS2, PFAS, ALDH18A1, SLC43A2, ALG3, GALNT13, AGPAT5, NME3, NDST3, CA2, LPL, SCP2, DNMT3A, IREB2, SLC9A1, SLC5A10, GMPPB, KYNU, IDH3G, GALNT5, SLC26A11, DGKZ, ST3GAL1, UQCRB, SUV39H1, GLUD1, PLCL1, B3GNT2, AKR1C1, PYGL, UQCR11, ADCY4, PLCD1, SLC35B4, PPA2, SLC15A2, SPCS3, BCKDHA, SLC5A1, PLCB3, DPYS, ACOT2, GPAT4, MGAT2, PDHA1, SLC2A8, HS3ST5, PIGC, PFKFB3, RDH5, PIK3CB, MT-ND1, NT5C2, MGAT3, MDH2, SLC33A1, FLAD1, ETNK2, SETDB2, MGST3, BCAT1, AADAC, ATP6V1A, PDXK, CERT1, ADCY9, RRM1, ENO2, DBH, ATP1B1, MT-ND4, CLYBL, BTD, GPAA1, ST3GAL6, IMPA2, G6PD, RENBP, CDA, PI4K2A, HMGCS1, SLC12A5, RDH11, SLC6A12, CYB5D1, SLC34A3, PGLS, DGAT2, COQ3, ATP5MC3, PGAM2, ALDH5A1, SLC6A3, CYP7B1, CYP2C8, IDO1, ITPKC, GNPNAT1, ATP5PD, CA9, SLC22A3, FUT9, PLA2G12A, AK4, SLC25A27, PLPBP, HSD3B2, COMTD1, HGD, CNDP1, MT-ND3, GSTM1, PCK1, TAT, FDPS, BLVRB, PTGS2, TXNRD1, ADH4, CAD, MOGAT2, ABCC4, SLC7A5, ATP8A1, PISD, MTHFD1L, PCBD1, CEPT1, GLRX2, SLC6A9, PLCH1, GK, GALNT3, GUK1, ASRGL1, SHMT1, IMPDH1, PNLIPRP2, INPP5J, HADH, LSS, B3GNT3, COX7A2, GUCY1A1, EHHADH, PIP4K2B, TREH, SUV39H2, HADHB, KHK, MT-CYB, ALG1, ALDH3B2, IDI2, NNT, PRDX3, TPK1, PFKFB1, MTHFD1, PGK2, AMY2B, PDE9A, GBGT1, SLC6A2, SLC16A3, AKR7A2, SLC13A2, DGKD, SOD3, SLC12A3, B4GALT5, EHMT2, CA12, GAPDHS, SLC17A7, CHST3, NME6, AMT, ACYP1, NAGA, GNPDA2, ALDH3B1, NOS2, SLC26A9, CYP2C19, AK5, PGS1, SLC4A8, RRM2, HSD3B7, MT-CO1, SLC2A4, NDUFA11, MVD, MMUT, ACADSB, CYP51A1, SLC2A9, ITPKA, MCAT, ASMT, PGM3, GSTZ1, GFUS, DAD1, PEMT, STARD3, ACYP2, PMM2, SC5D, ADA, GALNT12, ME2, GDA, SETD7, AK2, UQCRFS1, SLC18A2, SLC6A6, PNP, GLS2, PLA2G2A, ACSL4, CPOX, SLC25A1, SYNJ1, ATP10A, PAPSS2, GPD1, CYP2D6, GAD2, LIPC, PNMT, TKTL2, ECH1, CA7, GBE1, ATP6V0E1, ALDOC, AOC1, MANSC1, SLC9A4, OXCT2, SLC16A7, PIKFYVE, SPTLC1, PIK3R2, INMT, DCTD, PNLIPRP1, B3GALT4, B3GNT8, SHMT2, SLC38A4, GPT2, CYP4F8, DHODH, SLC7A7, SLC9A3, AGPAT2, LGALS13, FUT8, APRT, CHKA, PLCB2, MAT2A, CPT1A, INPP4A, CSGALNACT1, B3GAT2, GNE, SLC17A1, KYAT1, CHST12, ENO3, ATP6V0A2, GALNT15, NADSYN1, SLC2A3, PIK3CA, SLC24A3, SLC38A5, HIBADH, ANPEP, UGT2B28, CHST11, AMY1A, NDUFA1, AMD1, MOXD1, KDSR, SLC12A2, NDUFS7, PANK2, ME1, NDUFC2, SLC28A2, CA13, PIGQ, GYG1, ADCY8, OLAH, SLC22A2, ST3GAL2, ABCA1, SUOX, CDS2, IDH3A, BBOX1, SMPD3, HAL, UROD, SLCO2B1, IDI1, PAICS, SLC1A3, AGL, SLC25A3, ATP5F1A, AKR1D1, DGKB, AACS, NOS1, AMPD2, GMPR2, SLC38A1, TYRP1, GBA3, COX6B2, AK3, HNMT, DLD, HAGH, ACOX1, GALNT11, ENTPD3, SLC27A3, PIK3R1, SULT1A2, SLCO1A2, ADK, ODC1, DDO, SDHA, CLC, ALG5, OXCT1, PRPS1, SLC26A6, SLC34A2, DGKE, SPHK2, TKT, CHSY3, NDUFS1, MTHFD2, COX7A1, DUT, SLC2A1, GLB1, ACMSD, PLCH2, AMDHD2, C1GALT1, PHGDH, ACO2, NME4, MTR, GPX1, ATP5F1C, UROC1, HS2ST1, DNMT3B, PDE1C, SGMS1, PGAM1, IMPDH2, ACSS2, GALNS, SYNJ2, NDUFA9, PPA1, AMACR, SLC5A3, UQCRH, PTDSS2, GPD2, PCCA, GLCE, DLST, SLC1A1, COX6B1, OTC, ALPL, LDHD, GPX4, NEU4, ST3GAL3, TK2, NMNAT3, PIGT, SLC23A1, ATP6V1F, ALG12, ACADS, PLA2G1B, UGT1A10, GYS2, TH, CD38, B3GAT3, SLC35D1, GRHPR, PLA2G3, SLC28A3, PDXP, SLC38A3, B3GNT7, UPP2, CA4, SLC10A2, PFKFB4, SLC46A1, ENTPD2, ENGASE, NT5C1B, COX7B2, NDUFV1, SLC1A6, SLC10A1, ADCY10, AKR1B1, NDUFB7, EBP, SETDB1, GALNT9, CYP27B1, RPN1, CYP3A7, ACSL1, CHST14, ATP1B3, GALT, FOLR1, CBR1, PLPP2, SLC25A21, SLC9A5, PIK3C2A, UGT2B4, ALDH9A1, PIGU, SLC9A7, NDUFV2, SLC2A5, PGD, PHOSPHO1, SLC16A8, ATP2B4, PLCZ1, GUCY2F, NT5E, XDH, PI4KB, SLC7A9, ALDH3A2, ATP1A3, HS6ST1, MIOX, NDUFS3, EXTL3, FUCA2, DCT, GUCY1A2, PFKM, MDH1, ACAD11, ACOX3, CA5B, HAO1, ALDOB, NME2, PLA2G2D, GLA, STS, TUSC3, PTGES, CYP4F3, MGAT4B, PYCR2, SLC2A7, PIGV, LDHA, DAO, DOLPP1, IPMK, ME3, SLC17A8, ADCY7, GAPDH, ATP6V1E1, SLC6A7, HS3ST3B1, CH25H, GALNT2, SLC7A6, PIPOX, BPGM, MTMR3, PLCB4, ATP6V1B1, TK1, ACAT1, B3GNT6, SLC3A1, NMRK1, HMOX1, DHCR24, SLC36A1, PCYT1B, G6PC1, ST6GALNAC3, PLA2G6, LDHAL6B, PTGES2, ST8SIA5, GGT1, NDUFAB1, ST6GALNAC5, GCLM, HMGCS2, PAFAH1B2, P4HA2, SLC25A2, SLC35B2, COXFA4, AGPAT3, LTC4S, MLYCD, B4GALNT1, IDH3B, RDH16, MMAA, SLC3A2, CHST6, PMVK, EHMT1, COX7B, PIK3C2G, VNN2, SLC38A2, SLC13A3, HDC, CYP1B1, PLA2G7, UGDH, GNMT, PFKP, SQLE, ATP4B, NEU2, SLCO2A1, ECHS1, GUSB, ACAT2, TMEM54, TPI1, ATP6V0D2, MGAT4A, PDE4B, PDE1A, AUH, MT-ND2, ATP6V0D1, UQCRC1, ATP6V0A4, AKR1C4, SLC18A3, PCCB, GCSH, NDUFS5, ENTPD6, PFKL, HPGDS, GSR, NDUFA10, CYP39A1, ASS1, NDUFS6, ATP4A, CKMT2, PDHB, PFKFB2, SLC8A2, SLC6A1, ACAD10, ATP1A4, PANK1, SDS, TALDO1, CBS, PLCD4, SLC17A5, AMPD3, CPS1, UGT1A8, GNPDA1, ATP6V1C1, PLOD1, PCYT2, ALDH2, VNN1, PPCDC, PIK3C3, GMPS, HMBS, PIGK, GALNT7, CYP19A1, MVK, FTCD, DPM3, PNPO, NDUFA5, ST3GAL5, CPT1B, DGKH, RDH14, SLC43A1, COQ6, ITPA, ACOT12, HMGCR, SLC5A12, IP6K2, GNPAT, B4GALT2, NDUFV3, PYGM, PIGX, SLC14A1, SEPHS2, ITPKB, ADCY3, ASPA, MT-ND6, SLC9A8, PLPP1, NDST1, PAFAH2, ADH5, NEU1, ALDH1A3, ADSL, SAT2, PHYH, PDE6C, ENPP2, UGCG, CKMT1B, TMLHE, SLC32A1, AANAT, MGLL, ADSS2, SLC27A1, CHIT1, SLC16A1, UCK2, TDO2, B3GALT6, EXTL1, PDE4A, MAN2B1, DHFR, ENPP3, COX7A2L, AICDA, GART, RPN2, SLCO4A1, PTS, ATP5PB, CYBRD1, HSD11B2, RDH12, GAL3ST1, DPYSL2, SLCO1B3, UPP1, FECH, LGSN, PRPS2, ALDH1A1, ABCC1, BLVRA, COX6A1, SLC25A11, LDHAL6A, PIGS, MSMO1, NMNAT1, CYP3A4, NDST2, PCYT1A, SLC2A6, MT-CO2, HMOX2, LDHB, SMS, DUOX2, DGKQ, CYP2A6, ATP5ME, SLC7A1, ATP6V1H, INPPL1, ATP2B1, ATP6V0B, CYC1, SLC17A6, GALNT6, COX8A, PANK3, SLC18A1, SLC26A3, GAD1, NOS3, SLC5A8, PPAT, PRODH, DHCR7, GCNT2, INPP4B, CYP11B1, SLC34A1, PTGS1, SLC12A1, GMDS, PGAP1, CYP2E1, SGPL1, GOT2, PDE1B, MCCC2, PTGIS, SLC6A14, PDE3A, HPRT1, EXT1, MOGS, PC, SDHB, SUCLA2, ACADM, PTDSS1, DGUOK, RDH10, SLC9A2, ARG1, AGXT, NPR2, PDE7B, G6PC3, SLC29A1, ATIC, SLC4A10, ATP5F1D, HMGCL, HK2, XYLT2, GYS1, UST, THTPA, XYLB, CERK, SLC16A10, COX6C, NDUFA13, SLC35A2, GK3, SULT2B1, ADCY5, AK7, ST6GALNAC2, SLC4A2, PIGF, NDUFB8, SLC22A1, ACOT8, PIP5K1C, HK3, SLC25A5, ST6GALNAC1, SLC25A26, BHMT2, PLCB1, PIP5K1A, SLCO1C1, CDS1, RWDD2A, AOC2, GCLC, ACAD8, INPP1, CSAD, HS3ST1, PTEN, NSDHL, GNS, MAN2A2, MT-ND5, NDUFA12, FDFT1, GCK, SDHC, NDUFB6, PLD2, ARSA, AQP8, PLCE1, ALAS1, ADH1C, UMPS, SLC17A4, SRM, ACLY, NDUFB5, SLC2A13, DCK, UQCRC2, AMY1B, PLOD3, INPP5A, NT5M, HS3ST4, ALPI, SLC5A6, RDH8, THNSL1, GCNT3, AHCYL2, MPST, CHST5, PRODH2, ACAA1, PYGB, HKDC1, GPT, SOAT1, SLC24A4, SLC12A7, SLC29A3, ALOX15, SLC25A16, SLC25A10, UQCRQ, SLC5A2, ACACA, QDPR, ABCC3, SLC29A2, OAT, TKTL1, IMPA1, ARSB, PIGG, ADCY2, ATP5MG, SGSH, NDUFA6, PLA2G4A, NDUFB10, SLC35A3, SORD, DEGS1, SLCO1B1, RHAG, SLC4A3, AZIN2, MT-CO3, ATP5MC2, ACSM1, BHMT, TPO, SLC24A1, SLC12A6, GCNT4, GLS, ACHE, GLUL, CANT1, GMPR, CYP4F12, EXTL2, OPLAH, SPTLC2, SGPP1, XYLT1, UCP3, AKR1A1, MAT2B, ABCB4, TBXAS1, PLCG1, BCO1, SLC37A4, B3GNT4, PDE11A, ACP2, SLC25A20, PLCG2, EPX, CPT1C, CHST4, PIP4K2C, HAGHL, GFPT1, ALDH6A1, P4HB, PIGZ, PCK2, SLC25A15, HEXA, CYP2A13, SLC7A10, GALK1, HAS3, RBKS, ALG10, HSD17B4, PLA2G5, AHCY, B3GAT1, AMY1C, CHKB, ALPP, CHST2, SLC27A5, NDST4, KMT2C, CYP2C18, QPRT, FUCA1, CSGALNACT2, LIPF, GUCY1B1, HSD17B1, GPI, PGGHG, PMM1, CYP4A11, SLC25A18, ST8SIA1, SPR, PIK3C2B, FBP1, CHAT, CA5A, PI4KA, GBA1, SLC4A4, GAMT, PIGB, UPB1, ATP5PF, TXNRD2, UGT2B17, SLC6A4, HS6ST2, DPAGT1, CYP11B2, CAT, ACACB, SLC6A8, PDE6G, ALDH1A2, ENTPD1, SLC4A1, ECHDC2, IP6K1, PRPS1L1, HSD17B2, CTPS1, SLC5A7, DOT1L, B4GALT7, NPR1, RHBG, SLC5A11, NUDT9, SPCS1, FASN, ACSL3, ECI1, GALNT4, KMT5A, SLC13A5, NMNAT2, MAT1A, NDUFS8, SLC27A2, SLC13A4, MCEE, HLCS, GUCY2C, GPX3, ATP1B4, SLC8A1, UAP1L1, HAO2, ETNPPL, H6PD, GGPS1, SLC7A3, SOD2, ENTPD4, SLC26A4, GMPPA, ATP6V0A1, SLC17A3, ACY3, PLA2G2F, ETNK1, SLC4A7, COX5B, ATP1B2, SLC6A5, SLC22A4, LCT, ATP2B2, PPCS, BDH1, PIGP, COX8C, OCRL, AMPD1, ISYNA1, CYP21A2, SULT1E1, GALE, SLC25A22, PLCD3, IDS

Column: 12964_2019_439_MOESM5_ESM.xlsx-Tumor_suppressive_genes-Gene_Symbol
Caption: suppressing the Warburg effect (78 overlapped enzymes out of 89 Warburg effect-suppressing enzymes and 11**5**)  Additional file 5: Table S4. Complete lists of tumor-suppressive, pro-oncogenic and ambiguous enzymes and genes. (XLSX 25 kb)
Genes (33): PFKP, OGDH, DLST, PYCR2, SLC25A21, SLC25A15, PYCR3, AADAT, SLC38A2, DLD, ALDOA, MDH2, SLC38A1, SLC1A2, AASS, PDHX, PFKM, SLC1A3, GCDH, ACLY, SLC1A1, PFKL, ALDOB, SLC1A7, SLC6A14, ALDOC, GLS, SLC1A6, TPI1, SLC25A2, GLS2, CTPS1, SLC5A3

Column: 12964_2019_439_MOESM5_ESM.xlsx-Pro-oncogenic_genes-Gene_Symbol
Genes (152): PGK2, ATP5MC2, COX8A, UQCRQ, MTR, COX8C, CYC1, ATP5ME, COX7A2, NDUFAB1, MT-CO3, PHGDH, BPGM, CAD, COXFA4, ATP5PB, ATP5MG, UQCRFS1, NDUFA10, HK2, PSAT1, NDUFB5, NDUFA5, NDUFB7, NDUFV3, ATP5F1E, DGKQ, SLC25A22, SLC38A5, NDUFS8, NDUFB8, PGAM2, SLC16A1, UROC1, NDUFC2, NDUFS3, TUSC3, NDUFA11, ATP5F1C, COX7A1, PDHB, NDUFA3, SLC25A13, UQCR10, SLC16A8, MT-ND2, HKDC1, ATP5MC1, NDUFS7, SOD2, UEVLD, DLAT, COX7B, COX7A2L, SLC16A7, LDHAL6B, DLD, NDUFS4, NDUFV2, NDUFB9, DGKI, DGKA, ATP5F1D, NDUFA8, NDUFA2, NDUFC1, NDUFA6, DGKE, SLC16A3, NDUFA1, RPIA, NDUFB2, COX7C, MT-CO2, UQCRC2, NDUFB6, COX4I2, NDUFB1, LDHAL6A, NDUFS2, SLC7A3, COX5B, DGKH, COX6B1, COX4I1, HK1, LDHB, NDUFS1, COX7B2, MT-CYB, LDHC, HK3, NSF, NDUFB4, FTCD, NDUFB3, UQCRB, PGAM1, SLC38A4, NDUFS5, MT-ND6, MT-ND4, SLC25A18, ATP5PF, PDHA2, COX6C, SLC7A2, MT-ND4L, ATP5PD, ATIC, NDUFS6, UQCRH, HAL, ATP5MC3, DGKG, DGKB, SLC5A1, COX6A1, MT-ND1, PSPH, CMPK1, MT-ND3, UQCRC1, DGKD, MT-ND5, NDUFA9, GCK, NDUFV1, GOT1, GPD1, NDUFA12, ATP5F1A, DGKZ, PDHX, SLC25A11, NDUFA7, PGK1, UMPS, NDUFA13, PDHA1, COX6A2, UQCR11, ATP5MF, COX6B2, MT-CO1, SLC7A1, LDHA, ATP5F1B, SLC25A12, NDUFB10, COX5A, SLC38A3

Column: 12964_2019_439_MOESM5_ESM.xlsx-Ambiguous_genes-Gene_Symbol
Genes (112): PRPS2, SLC2A7, SLC26A6, PISD, PRPS1, PCYT1A, SLC2A6, SLC2A9, MAT2A, AK5, CAD, TM7SF2, FASN, PCYT1B, HMGCR, CA13, CHKA, FDFT1, PKLR, AK1, ACACB, FDPS, IDI2, PRPS1L1, CA9, NSDHL, SLC43A1, ATP8A1, EBP, MVK, AGPAT5, SLC20A1, SLC2A12, CA2, SLC2A14, IMPDH1, UMPS, IDI1, AHCYL1, TMEM54, SLC2A11, GAPDH, SLC2A1, PPAT, GMPS, SC5D, AGPAT1, MAT2B, G6PC3, PTDSS1, DHODH, DHCR24, SLC20A2, SLC19A3, LPL, CA14, ADK, GART, CA7, CA12, PPA1, GPAT4, G6PC2, ADSS1, MSMO1, AK7, PRODH2, PAICS, CYP51A1, PFAS, ACACA, AGPAT3, HMGCS2, SLC2A2, SLC2A4, AGPAT2, G6PC1, IMPDH2, PKM, AGPAT4, SLC2A3, DGAT1, LSS, CMPK1, PEMT, SLC2A8, ADSL, ADSS2, ATP10A, AHCY, SLC25A16, SQLE, MVD, ATIC, SLC43A2, GAPDHS, DGAT2, PMVK, CEPT1, ENO1, MAT1A, ENO3, DHCR7, GPAM, HSD17B4, CHKB, SLC2A10, CHPT1, CA1, ENO2, CA3, CA4
